Paper: PMC5656555
Gene lists read by software from the paper's tables and supplementary files (Rummagene). Names were converted to human gene symbols, whatever the organism studied; row order is not kept.

Column: v1.xml-Table_II-GENE
Genes (14): DISC1, ADAMTSL1, CHRNA5, GLIS3, CACNA2D3, KLHL28, CHRNA3, GABBR1, CHRNB4, CHRNA4, PEX2, HAX1, CHRNB2, DLC1
